Paper: PMC6336685
Gene lists read by software from the paper's tables and supplementary files (Rummagene). Names were converted to human gene symbols, whatever the organism studied; row order is not kept.

Column: NIHMS1500766-supplement-2.docx-0-Unnamed_1
Caption: specimens (19). We observed a negative correlation between multiple epigenetic regulators and immune-related genes (**Supplementary Table 1**)
Genes (13): HDAC1, HDAC10, HDAC11, HDAC2, HDAC3, HDAC4, HDAC5, HDAC6, HDAC7, HDAC8, HDAC9, KDM1A, KDM1B
